Paper: PMC9248862
Gene lists read by software from the paper's tables and supplementary files (Rummagene). Names were converted to human gene symbols, whatever the organism studied; row order is not kept.

Column: fnut-09-842392.nxml--Unnamed_2
Caption: characteristics of 6 SNPs and their association with 25(OH)D and AF are presented in **Table 1**  Characteristics of the 25(OH)D-associated SNPsGCNADSYN1/ DHCR7CYP2R1CYP24A1AMDHD1SEC23A
Genes (5): AMDHD1, CYP24A1, CYP2R1, GC, SEC23A
